Gene lists read by software from the paper's tables and supplementary files (Rummagene). Names were converted to human gene symbols, whatever the organism studied; row order is not kept.

Genes (5): CD177, CD33, CLEC4C, CD14, CCR7
Column: 12967_2014_Article_374.nxml--Unnamed_1

Genes (8): FCGR3B, CCR6, IL5RA, CCR5, MCAM, CD80, CTLA4, CD9
Column: 12967_2014_Article_374.nxml--Unnamed_2

Genes (6): CD28, ANPEP, CXCR1, CD86, CXCR3, IL3RA
Column: 12967_2014_Article_374.nxml--Unnamed_3

Genes (6): CD69, CD27, ENPP3, CCR2, CEACAM8, KDR
Column: 12967_2014_Article_374.nxml--Unnamed_4

Genes (6): ITGAE, CD63, TLR4, ICOS, CXCR4, TLR2
Column: 12967_2014_Article_374.nxml--Unnamed_6

Genes (8): CDH5, THBD, NCAM1, MRC1, CCR3, CXCR2, FCER2, CD22
Column: 12967_2014_Article_374.nxml--Unnamed_7

Paper: PMC4314767
